Gene lists read by software from the paper's tables and supplementary files (Rummagene). Names were converted to human gene symbols, whatever the organism studied; row order is not kept.

Genes (17): DYNC1H1, KIF1A, KIF1B, KIF21A, KIF21B, KIF2A, KIF3A, KIF5A, KIF5B, KIF5C, MAP1A, MAP1B, MAP2, MAPT, PAFAH1B1, STMN2, STMN4
Column: DataSheet13.csv--target_symbol; DataSheet14.csv--target_symbol

Genes (49): ADORA2A, BCAT1, BTLA, BTN3A1, CD160, CD200, CD200R1, CD226, CD27, CD274, CD276, CD38, CD40, CD40LG, CD47, CD48, CD6, CD70, CD96, CEACAM1, CTLA4, ENTPD1, HAVCR2, IDO1, KLRC1, KLRG1, LAG3, LGALS1, LGALS3, LGALS9, NRP1, NT5E, PDCD1, PDCD1LG2, PDPN, PTGIR, PTPN2, PVR, SELPLG, SIGLEC7, SIGLEC9, SIRPA, TIGIT, TNFRSF14, TREM2, VSIG4, VSIR, VTCN1, ZG16
Column: DataSheet9.csv--Gene

Paper: PMC13717357
